Gene lists read by software from the paper's tables and supplementary files (Rummagene). Names were converted to human gene symbols, whatever the organism studied; row order is not kept.

Genes (21): STK11, KRAS, SMARCA4, ARID1A, GPC5, EGFR, PREX1, HECW1, ERBB4, CDH10, NF1, NFE2L2, KEAP1, RB1, TP53, ERBB2, UNC5D, ARID2, PTEN, RELN, CDKN2A
Column: aging-12-103500-s002..xlsx-Sheet1-Unnamed_7
Caption: Tumor samples from 13 non-small-cell lung cancer (NSCLC) patients (**Supplementary Table 6**)

Genes (25): UNC5D, ERBB2, CDKN2A, KRAS, PREX1, SMARCA4, EGFR, CDH10, ARID1A, KEAP1, NOTCH1, ERBB4, TP53, GPC5, RELN, ARID2, HECW1, STK11, DACH1, PIK3CA, PTEN, BRAF, NF1, NFE2L2, RB1
Column: aging-12-103500-s004..xls-supplement_table3-Unnamed_13
Caption: Table 3. We identified a total of 462 variants in the 27 candidate genes (**Supplementary Table 4**)

Genes (2165): C1orf216, MGAT3, FMO1, RBFOX1, KCNK17, SAMD4B, SH3TC2, FGF23, MTBP, KCNE1, PACRGL, MC3R, DPP6, SLC37A3, GALNT3, TBC1D4, AP3D1, UNC79, IL21R, ITFG1, RAB14, BCL6, OPRK1, ZSWIM8, MUC12, SPP2, CEP63, KLHL1, ATXN2L, ESPL1, SYTL2, PTGFRN, COL2A1, CDH13, COL4A6, KCTD8, MED12L, TBX15, HADHA, AK9, RSRC1, ESX1, NFX1, PIEZO2, USP24, AARS2, DZIP1L, TSLIG3A, LRRC32, ADAMTS5, SEZ6L, PREX1, ATP1A2, PROCR, SLC26A11, KCNK2, MAPDA, AOC2, VANGL2, TMPRSS4, SLC26A7, CLSTN2, PDZD8, MYT1L, MMGT1, COL19A1, ITGAL, CPED1, HIVEP3, ARMH4, NEB, CBY2, DTHD1, SPG7, OSBPL3, SLC2A9, SUCO, RNF169, ALDH1L1, WDR64, ARID3C, MTCH2, SEMA3D, PSPH, A2M, SRRT, DENND2A, NLGN4X, DUSP12, CR2, PCSK9, MUC6, FITM1, COPS9, PMFBP1, HERC1, GABRA5, PLEK, RASGRP2, SPHKAP, SPATA31F1, PLEKHG3, APOB, ERN2, EHF, HIP1, TM6SF2, NDRG1, SLC7A14, UTP4, ASTN2, RNF213, VSTM1, FOXA2, KLHL30, MKLN1, SYT4, CHID1, CDH12, SVOPL, HLA-DRB1, CHIC1, XPO6, DSCAML1, PTCHD3, ITPRID1, IYD, GCM1, AMBRA1, ADGRL3, SGIP1, SEC63, PRSS12, NOL4, SERAC1, DNAH3, OXCT1, CEP192, CCDC54, POP4, CD1B, MTHFD1, IFNAR1, ZBBX, VPREB1, PAX4, BCAN, FGD5, KHSRP, HES1, TNRC6A, ZNF835, ALDH1A2, CYP46A1, IMP3, EXD2, WASHC4, FBXL7, RNF130, PMEL, TSPOAP1, WNT5A, LRTM3, XIRP1, TTF2, OR6C6, CABS1, RPP30, SPATA16, ST6GALNAC1, CSMD1, CTSD, NELFE, IGF2BP3, KRT82, VTA1, GABRG1, EPHA6, DES, AKAP3, LAMC1, ALOX15B, ADGRB2, EPHA8, OR6Q1, NAV1, ABHD15, ZIM2, LBR, ZKSCAN1, PYROXD2, SLC13A4, RALGPS1, SIKE1, TOX3, SEL1L3, DRAXIN, SLC29A2, ZNF501, MARCO, ARMCX5, FAAH, SFMBT1, NCKAP5L, CREB3L3, MYH15, TRIO, GCNT4, NLRP1, SMIM9, UBASH3A, SLC18A2, MCOLN1, SUGCT, DALRD3, PROX1, CYP27C1, TRAPPC10, AKAP8, ZUP1, MTA2, GSKIP, CCDC136, CBLN3, TTYH1, TENM4, SORCS3, CCDC180, DLG2, EIF4G3, ZNF335, MEF2B, UBAP2L, USP36, ESF1, EPN2, KIF20B, CDK4, LAMA1, SIRPD, OR2G6, SARAF, PRKCB, DGCR8, FLVCR2, ZNF467, FBXO22, PLAAT5, CEP350, PRRT3, ACVR2A, TYW3, DOCK7, PDE2A, VWC2L, PRKCH, NEO1, RMI1, NMNAT2, CHRNA7, CC2D2A, ZNF507, RTEL1, BLNK, HEATR5A, DSTYK, PPFIA4, TOR1AIP2, OR2V1, UBE3C, SEMA5B, TNMD, IMPDH1, NDST4, DLG3, PAMR1, SAMD3, CFAP70, SPTBN5, SHMT2, ITGAD, ARHGAP4, ENPP3, ZNF76, SNX13, OR4A16, DNAH11, CD4, TSHZ2, TGM2, FUT9, PPEF2, NFATC2, TFB2M, KSR1, L2HGDH, CEP126, IQCF3, TMEM169, KHNYN, ZNF292, GJD4, IL17RD, LBP, COL27A1, MYBPC2, KLHL28, STON1-GTF2A1L, TMCC3, SLC7A9, ZZEF1, OR51L1, OR5D14, IRAG2, DOCK1, PDZRN4, IGFBP5, MEGF10, CYP51A1, GBE1, DRD1, GPR179, CPEB2, ITIH4, CLCA2, OTX2, RELN, EFCAB5, GIMAP8, KCNK13, HECW1, ZDBF2, ZC3H15, GABRP, STX16, RIMS2, KMT2C, ABCA7, RPL37A, TMEM201, SETD1A, MROH2A, DCAF1, PRPSAP1, CECR2, KIF21B, MAN1C1, SAMD5, SIX4, ADAM29, NFATC4, XKR6, PRDM4, ALPL, CHMP5, DGKI, ANO8, LHFPL5, VNN1, APLNR, TGS1, NXNL1, NUCLEOLIN, SLC6A16, ZNF598, ATP11B, TEKTL1, KCND2, RSF1, ITPRIPL2, KIF4B, SIGLEC1, SPMIP4, SATB2, PAQR9, EP300, MYOCD, PRSS8, PPP1R3C, MAP3K3, BTLA, WDR53, HAS2, COA3, SOBP, IQSEC1, TIMM50, SALL1, MUC2, ADAMTS2, LATS2, PKN1, OLFM3, BBS2, UNC13A, CPSF7, CNST, SEC24C, ZNF496, SIGLEC12, SCN4A, LYST, UBE2Q2, STRA6, DCAF15, LCT, NEXMIF, TRIM68, MGAT4C, ASTN1, TBKBP1, AUH, USP4, LY75, DYNC2H1, CIITA, GFOD1, PPP1R42, GNAS, DPEP2, KRT9, TLR9, STAP2, VGLL3, OR2M2, PTGS2, APPL2, COL8A2, SLC38A4, SLC37A1, GRIK3, CYP27A1, OR56A4, RP1, RGS7, DHRS7B, SLC35G1, NLRP12, TAFA2, ADGB, PAK6, NACAD, C1QTNF8, BAZ1B, FRRS1, TUBGCP3, LRP4, SPATA20, FAM161B, ZNF3, NRG3, ANTXR2, PIM2, STARD9, CPS1, SLC38A9, EDRF1, PDIA4, ST18, BRI3BP, KIF18B, SNX14, PTPRC, AOX1, KIF2B, TRIM42, UGT2B4, TBXA2R, XKR3, ZIC3, TSPEAR, OR2L13, LRCH3, STPG4, OR7G2, CD276, FAM13C, CCDC12, KCNT1, BEND6, PGC, DDRGK1, HOOK3, AP3S2, IBSP, THY1, CDK12, CACNG3, DDX5, CDH8, SLFN14, NAALAD2, CRNN, KEAP1, MUC16, GPRC6A, CRP, HPX, GLG1, USP48, NHSL1, OR56B4, CARD6, ZNF433, CDH7, HECTD2, RAP1GDS1, IQGAP3, KIF1B, CREBBP, CFAP46, SGK2, KIAA1217, SLC2A13, AUTS2, KANK4, SEC14L4, ACAD11, DPF3, ATF7IP, ACP3, ELN, SLIT2, ABCA2, VIPR1, KIF16B, OR51B4, SLC30A10, PRDM15, OR6A2, ATP10B, EP400, CASP8AP2, PRDM10, FANCM, GCN1, OR7A5, PRUNE1, TSC22D1, RAB11FIP4, SLC22A12, PLPPR4, HPS5, FRY, CD3E, TENM1, ZBTB4, DARS2, CHN2, CKAP5, KLHL32, PLA2G2C, ADPGK, SNTG2, HEATR1, CD5L, SNTB2, MED13, GAL3ST4, THSD7A, PIRT, AVEN, SLC35D4, MYCBP2, LAMC3, CXCR5, CHSY1, KIAA1328, CYB561D2, SOAT2, GBF1, NLRP10, WDR49, VWA5B1, CATSPERT, HNF1A, URAD, ERCC4, ITPRID2, NAA60, PDCD1, C1orf35, DNTT, CDCA2, JAML, GOT1L1, IFT172, FBH1, FOXN1, GOLT1A, SLC4A1, KYNU, CDKN2A, CARD11, MXD4, TDO2, PCLO, DNAH7, CLIP2, CALN1, AP4S1, TRIM24, RAB6B, BIRC6, TET3, CAMK2B, RGR, WDR35, MEX3D, SHANK1, ZC3H13, GABRR2, DUXA, PDE1C, SAYSD1, ACTL6B, SCIN, VPS41, DNAH6, OR5M1, NPHS2, SEC24B, ADRA1D, ADAMTS9, BRD10, MMP11, FAM47B, C1QTNF2, NLN, PPP2R1B, GREB1L, PTCD1, SLC4A2, SEMA4F, MYH1, DACH1, CDKN1B, TUT1, SH3D19, HSP90AB1, ZNF343, GALNT14, NPHP4, IL18, NYAP1, COL1A2, TESMIN, AP4B1, DTNB, CFAP61, MADD, STON1, LRRC39, ZNF670, ZBTB44, ERV3-1, SLC6A7, CHAF1A, PEAK1, TP53, LTBP1, KIF14, LAMA3, COL5A1, IL17RA, LRRN4CL, NES, UACA, KRTAP26-1, BNC1, SEPSECS, MYEOV, ZNF146, DUSP15, C6orf118, RASSF1, KLHDC10, BCAR1, CEP170B, RAG1, NUMA1, ARNT2, SEPHS2, DST, SERINC5, UMOD, KLK12, COL9A2, COL6A1, FAM53A, OPN5, TAF1L, MKRN3, DTX3L, PLCB1, CTNNA2, MEPE, ABI3BP, CAPN12, ARHGAP39, TMEM132B, THNSL1, CDKN1A, PXDNL, ASXL2, RHOT2, PHKA2, SAXO5, EEF1D, NOVA1, SIPA1L2, TPH2, PEX5L, ZNF565, KRT72, RAB18, WDR27, CHST3, BRINP3, KATNIP, TLN1, TBX18, ITGA11, FBXW9, OR5D18, CCDC171, DNAJC7, DPP3, NSMCE3, RNF180, ALMS1, RANBP17, KLHL12, GRM5, CDH18, DPH7, OR51E1, KLHL33, MYL2, TRHR, AGAP3, GTF2IRD1, IL26, ZNHIT3, FDXACB1, TECPR2, HPCAL4, KIF17, ABCC8, DAB1, SPTA1, KCNQ3, BHLHE22, ADGRB1, RNF40, TBC1D22B, AEBP1, MEGF6, REDIC1, SCG3, CD36, HSD17B2, PTPRN2, ADCY7, THUMPD2, FABP12, MROH2B, ARMC2, ALPK3, THAP6, NOBOX, RXFP3, HCRTR1, PIK3CG, FOXA1, ENOSF1, CADM3, SEC31A, GIMAP5, PAPPA2, CACNA1E, OTOG, ADNP2, MAP4, ABCA8, TENM2, SNTA1, KIAA0319, USP29, IL12A, GLT6D1, CEP89, IQSEC3, ATP4A, AP3B2, YRDC, CACNA1B, DNMT3A, ATP13A3, STX10, MFSD6L, PRRC2B, NOTCH1, CPLX1, MIOS, SYT14, CNKSR1, PRMT9, BICRA, TTC34, CACNB4, NEFH, ARHGAP24, C8B, NEBL, ADGRF5, HPN, ZSCAN4, KIF6, SPTB, CALHM4, TLR4, ZNF841, CGNL1, BRWD1, OR14A16, KRT8, OR2B6, CNRIP1, PLRG1, AOAH, WARS2, DIAPH2, RPS6KA6, TNR, CUX1, FIBCD1, TRDN, DCTN1, MAST2, RYR2, OR4P4, ZNF57, FBXL18, IL1RAP, ADAMTS15, ZDHHC15, COL24A1, TCHH, LONRF2, GPR132, SLMAP, TET2, ZNF667, HOXD9, GSTA5, POLI, CHAF1B, KIF12, NOP10, TMTC3, TMEM70, ZNF282, ENTPD4, OR2T10, ADCY2, PNMA1, CAPZA3, RAD51AP2, GEM, ZBTB18, SMG8, GALNT9, XIRP2, OBSCN, ALAS1, SLC22A15, CRISP1, TRHDE, TAAR8, CORO6, WNT5B, TNRC6B, HS3ST2, SNX27, ADAT1, CLEC2L, CFAP65, ABCC6, GTPBP4, EGFR, RCOR2, ZSCAN1, ZP2, ELOVL4, SLC29A4, TFDP1, COBLL1, PPM1A, DSEL, CCL15, GIGYF2, SPEN, PREB, LIMS2, APLP1, CNPY4, TNFRSF9, MYRIP, HMG20B, PRIMPOL, TAS2R16, PCNX2, PDLIM7, SAGE1, SERTM1, RYR1, CASKIN1, TCP10L, NPAS3, MTRR, SPAG9, HSPB3, OC90, COL9A1, TMEM234, ZNF727, SACK1A, APC2, PRDM8, MRGPRD, PRSS38, ATG2A, SMARCA5, LIN28B, CRYAA, OTOF, DMXL2, PLEKHH3, TMEM38A, SFRP5, HOXB1, NR4A2, PRKAB2, RIPK4, ASPH, LPO, CYP4F22, PLCH1, FGF14, SLC6A17, BBX, SLITRK3, SLX4IP, MAPKBP1, DTD1, FAM186A, ROBO4, GOLGA6L2, CFI, ANTXR1, SCN10A, APLP2, CRYBA4, CREB3L4, ITPKB, IRF2BPL, PAPLN, ZNF804B, UBE2O, ENTPD2, TLL2, CDH19, GUCY1B1, PAWR, CTH, MMP1, HTR3C, PKM, CWH43, CPQ, RBM46, PRTG, PCDHA1, BCL2L13, CAPN15, SORBS2, LRRC7, PMM1, FCRL3, ADAMTS20, GRWD1, LUZP2, CRK, MTTP, ADARB1, KIRREL1, IFT140, CLEC4A, KDR, BMPR2, FZD10, PAK1, HHIP, FOXG1, SYNE1, AQP8, GNLY, WASF3, FEZF2, STXBP1, GRAMD2B, TTC23, LRRC36, OR11G2, GRM8, SLCO3A1, NBPF14, NUP62, AMIGO3, TEX11, SARDH, TRIML1, PRCP, LPIN3, OR2AK2, ABCB1, FAM170B, KBTBD8, OR8J3, ARID1A, TRPM6, FBN3, CNTRL, PLCXD2, POM121L12, AFMID, GP2, MROH8, MYH7, VWA3B, ANXA4, MMP17, C1orf105, TUBGCP6, TMEM232, ATXN7L3, CEP85, NXPH3, FREM3, AKR1D1, NIBAN1, NLRP5, ALCAM, OLFM4, EYS, B3GNT3, SHCBP1L, IGF1R, VWDE, GTPBP3, FBXO10, PCDHB16, PLEC, BPIFA3, IRGC, OR4N5, MUC4, FLNC, SPTY2D1, MARVELD2, UBR7, TICRR, CLC, CADPS, VPS35, ADCK1, SHOX2, TRAF3IP3, POU2F1, ROR1, ISLR2, MEGF8, SEC23A, GRM7, POLQ, KLHL25, CALCRL, SPOCK3, ARID4A, COG5, OR13C3, PKHD1L1, ANGPT1, MYO9A, TNFRSF11A, GPD1, PRR12, SSTR5, PTPRT, ABCC3, LASP1, TRIM37, SALL2, STAT5A, UPF2, GP6, DHX9, ACAP1, ZNF462, MUC3A, FAT4, GARIN3, MICALL1, SLC45A2, CA3, MAGEB2, CORIN, EXOC2, SI, SLC17A8, TAAR9, KATNAL1, ANKRD26, CPN2, NUP107, TPCN2, SGCZ, CLSTN3, BICD1, TNFRSF1B, GOSR1, NOD2, CYRIA, ENOX1, NEUROG1, ZNF521, FLRT2, OR56A3, DPT, PZP, NPC1, SGO2, CHD9, SLC9B1, SLC39A5, RPS6KC1, TRIM72, OR11L1, UMODL1, DNAH17, PSKH1, SHC3, PRH1, DNAH5, AFP, LRRFIP1, TOGARAM1, B4GALNT2, ILK, MAGEL2, ADCYAP1R1, TIAM1, LRP1, FBLN2, UNKL, ZNF19, ZNF655, PTGER3, MYB, PAM, PHLDB2, PMPCB, VRTN, BAIAP2L1, MIB1, DENND4C, OR4C6, DISC1, CASR, BMP15, DNA2, NAV3, ODAD3, EPRS1, NTRK1, CEMIP2, CPNE7, RP1L1, CARMIL3, HHLA2, CADM2, C1orf141, SLC34A3, MMP16, ADAMTS13, BRMS1, ADAM22, EML5, LZTS2, ULK1, SSUH2, DMBT1, SELENON, MANSC1, CRELD1, HOXA6, WDFY4, BRAF, TBCK, FH, ZCCHC24, NSUN2, NQO2, MTCL3, HCN1, CLSPN, CCDC170, TCAF1, OR52N5, HIVEP1, GABRA4, NAT10, OR7A10, KCNV1, OR5AC2, NOP9, CCDC13, PRELID3A, KBTBD13, ZHX1, GTF3C1, ARHGEF12, ZNF134, S100A10, CSGALNACT2, INPPL1, OR10T2, CDH23, CSN2, DCC, PTPRJ, TTC17, CFAP97D1, ENTREP2, ZNF331, COL22A1, CNOT12, GPRASP1, GPR107, NAA15, EPS15, RNF150, CHST8, KCNMA1, CNTN5, ASXL3, TRIP6, TPR, TRIM9, AP2A2, PYDC2, FNIP2, PARD3B, OR5I1, TCF20, BRDT, PDE4A, FTMT, PEX1, ZAP70, GRIA4, KCP, SCN7A, MYO7A, VWCE, STK17A, VSTM5, FCGR3B, OR6Y1, PLOD1, HYLS1, GXYLT2, HMCN1, SPO11, HYAL3, EPGN, HNF4A, DNMT3B, C2CD3, SEMA5A, SCAPER, AGA, COL14A1, CLCA1, PEX16, CSMD2, ARC, IRX2, LRRK1, MS4A4E, OGDHL, FCGRT, TMPRSS6, SPEM1, CPLANE1, DPPA4, IL12RB1, WDR17, ARPC4, RIMS1, CELSR3, CTTNBP2, ERICH3, DCN, KCNK9, OR8K1, DCAF5, AKT3, CTNND2, HS3ST5, PCK1, ADGRA3, DAW1, SLC14A2, PDE3B, CSNK1E, FRMPD1, TUBB4A, EFNA2, ADAM12, ADGRF3, C8A, OR2B2, ELP3, CA9, HELT, MYL10, KRT76, ASXL1, HINFP, BAMBI, MPZ, PNKD, DLX2, TDRD12, DLC1, DLG5, SMYD1, NXPE2, PCDHAC2, TM7SF3, DMAC2, MTPAP, SASS6, DCLK2, GIPC1, CFAP57, AGRN, TPPP2, ENG, BRCA1, MYBPC1, SLFN11, UPF1, ZFAT, TDRD5, PLG, CYP7A1, MUC5AC, SYN1, IQCK, STRADA, ADAM10, KIF9, PEG10, PTPRQ, ATRN, VSTM4, KDM8, MUC17, ANKHD1, DEPDC5, CLDN3, ZNF680, IMPG1, PRKCSH, MYO10, AHNAK, BACH2, CHD1L, CLDN18, COL3A1, SLC16A14, IWS1, SLC26A5, FCRL1, DIRAS2, PRKCE, CIRSR, FBLN1, KLF17, COPZ2, NCAPD3, CEP162, ZNF783, PDK1, GYS2, NOP58, PIKFYVE, MED25, CCL24, ZFHX3, IL31RA, DPPA2, PLCB3, OVGP1, CADPS2, ZNF800, SOS2, NRCAM, LCP1, CLEC9A, CACNA2D1, MYH13, EXD1, ZNF226, LRP11, DENND11, LY9, LDLRAD4, COL5A3, LSP1, DENND5B, IL27, SLC44A5, TPRX1, SIRT1, SIX3, FAM78A, NME8, DNAH14, SPATA18, NALF1, ZNF875, OR9A2, ZNF688, MYLK, KAZN, SLC44A1, CHRDL2, DOCK2, ARHGAP25, ITGA8, E4F1, KCNJ3, OR2T11, RYR3, JAM3, COBL, ZNF830, SPOPL, IQGAP1, MYH4, TMTC2, LRFN1, NLRC5, SACK1B, FGF9, FJX1, CACNA2D4, POGLUT2, PLEKHF2, CCDC125, CCDC146, ADCY9, SUGP2, RBBP6, SFMBT2, MYPN, KCNH7, CD300LB, RAD1, INSRR, MAPK1, CALHM5, BMP2K, C12orf42, KIAA1549, RALGAPA2, FCAR, DPY19L3, ANAPC2, OR5T1, PNISR, SRRM4, MDGA2, CDH16, RDH13, FLG2, PGM2, OR51A7, GIMAP1, PGAP4, ZNF14, OR52R1, DPYSL3, SEMA6D, SLC28A1, PXDN, MYO16, MYO1G, HOXA10, ARMC9, MYT1, MUC19, ZFR2, KIAA1549L, MPPED1, ORC1, PDZRN3, CACHD1, PLPP7, BRINP2, SDR16C5, SP140, SLITRK6, NUB1, CLCN1, ANK2, RABL6, ARHGAP35, MYOZ3, ZC3H8, CCDC134, OR1L3, CD163L1, ADH6, UNC80, SAMSN1, TRIP12, MASP2, APBA1, ELMOD3, DCHS1, TGM6, ADAMTS12, VWF, NR5A2, MYO1A, SLC6A9, NRAP, TJP1, LRGUK, PCDHA7, ASB5, DISP3, SGSM1, NLRP9, SH2B2, ZNF775, INSC, KCNIP3, SLC17A6, GPR4, ZNF224, PSMB10, ZFHX4, MORC1, PABPC5, MUC13, RAD21L1, TXNIP, EGFLAM, OVCH2, FRMPD2, B3GNT9, NAPRT, EML1, DOP1A, FLNB, OR52I2, CAMSAP3, ADAD2, OXSR1, NPAT, CUBN, ENOPH1, OR5J2, SIGLECL1, PRAME, ST8SIA6, IQUB, BRD9, COPS5, ZNF536, NRXN2, IGSF22, FGA, SLC39A4, PPP1R9A, GAS2L2, TMEM132D, ADSL, TRPC6, TRMT10B, SLC36A2, EPB41L3, SON, KCNJ5, GRK3, COL16A1, ATP6V0A2, CNTN6, NRXN1, PASD1, NXPH2, NFKBIZ, OSMR, LELP1, ABCA9, UBIAD1, ADAMTS4, DTL, SAXO4, TTN, ZBTB41, HABP4, KCNH4, PROM1, CRIP3, ANLN, VPS33A, MDGA1, ZNF318, BLTP1, TMPO, C10orf120, MAPK14, CLCF1, SDHD, FARP1, CMYA5, AP5Z1, SVEP1, SMPDL3A, IGFBP2, OR1Q1, SEPTIN3, USP27X, POLN, LACTBL1, CPNE6, APH1B, KRT26, SAMD9, ESYT2, EHBP1L1, PLXNA4, HELLS, FBN2, ACAD9, FBXO17, TMEM235, BAZ1A, GALC, SMAP1, MRGPRF, IMMP2L, PDZD4, WNK2, AMFR, ITGAE, PPARGC1A, KRAS, ZMYM1, CRYBG3, PPP2R1A, PRKACB, ACSM2A, CHD6, CTNND1, CALCR, KDM7A, ARHGEF10L, FGF11, NT5M, MYO19, GRM4, PHOSPHO1, NUDT15, PPP1R26, DSG3, NECTIN1, DYRK4, SLC7A8, DOK2, CUL5, TRRAP, SSC5D, ANK1, OTUD7B, CNTN2, SIDT1, RNASE4, DCHS2, OR4C15, CLASP2, ZFP30, PCDHGB1, DRP2, KIT, TNN, TPX2, PRUNE2, ZNF469, PHF20L1, APOBEC2, CACNA1S, CLIP3, NUP210L, KLRK1, CUL4A, ALPK2, PDGFD, IGFN1, ADAMTS10, DHRS7, C1orf167, EPHA3, KIAA1755, DNAJC30, DCDC1, SLC22A11, SYCE1L, ZNF398, TSPYL6, KCNA4, CASP3, ZFP64, RAD51D, REG1A, CHRNA4, CRLF1, RPL3L, INPP5B, KIF1A, MAP10, KIF13A, NKX6-3, THSD7B, IL6R, MVK, ROBO3, STARD10, LGI1, DBF4B, MTMR12, SMC5, LAMB4, ADAR, MYO18B, NID2, CNTNAP4, WNT8B, COL13A1, ASIC5, CRX, XKR4, EPS8L3, ARNT, ZNF804A, SMARCA4, ASPM, ARHGAP42, UNC13C, OR10AG1, GASK1B, RAD54L2, SDK2, CPXCR1, IGLL1, COL17A1, LINGO2, MAT2B, ECI2, RIF1, CCDC169-SOHLH2, CD93, SESN1, ST8SIA1, AFDN, FEZ2, NKAPL, ADCY6, ATRX, SF3B2, ITGAM, IFNA10, AHSG, NELL1, GPBP1, CRTC1, PASK, FASTKD4, CX3CR1, ZNF572, LRRC4C, SLC25A32, KIR2DL4, NLRP4, ZNF831, CYYR1, NOS1, ELMO3, HAUS2, TRAT1, SPAG4, ARHGEF37, PTPRZ1, HS3ST4, ZFPM2, TAS2R1, CFH, FAM78B, ZMYM2, KIF24, DSCAM, CEP97, FBN1, LMX1A, DIS3L2, PTEN, MCF2L2, TMEM135, CNGB3, CCDC150, MS4A3, COL4A2, ATG14, LPA, MAP3K5, HRH2, CCDC93, CHIA, TIAM2, ADGRL2, HCFC2, RDM1, DOCK4, POLD1, HACD3, SCUBE1, KLHL22, OR52B2, AGBL5, CREBZF, TRAPPC8, TIPARP, GRID2IP, REG1B, NLRP2, VEGFC, IL4, GPR26, SLAMF1, UNK, TEAD4, OR2F1, P4HA2, WFDC6, LRFN5, FRYL, KBTBD6, RGL3, KLF3, RSL1D1, PTPRB, SELE, AMH, PCDH18, IGSF21, NF1, MAGEB1, LRRIQ3, C2CD2, C17orf78, ALDOC, NXPE1, KLC2, C7, SLC9A3, LMNB1, SHROOM3, UGT2B11, TACR3, FAT1, IFRD2, TSPYL5, GON4L, ARHGEF10, SIPA1L1, NCBP2, FBXO24, MACC1, FAT3, NUCB1, PKLR, PCDHGA7, CYP2C18, NCAPG, ASPN, MAK, PNPLA8, WDR70, UGT2B15, BLTP3B, OLFML2A, DNAH9, EML6, ZNF852, API5, GIMAP6, NALCN, CCSER2, PDIK1L, TRPC4, F9, DIABLO, GMPR, WDPCP, USH1C, SLC13A3, GLYATL3, LSM14A, OXR1, MYO1H, ETS1, MNDA, ZNF484, TMEM8B, USH2A, CEACAM18, RPS6KA4, ABCG4, THBD, ERN1, EPHA5, ADAMTSL5, TGFBR2, TARS1, GPC5, INTS12, RALGDS, CNTNAP5, UTRN, CDCA7L, CHAT, CFAP54, ADGRA1, SNTG1, NCR3LG1, DSG1, RABEPK, UROC1, INHBA, DGKH, PTPN3, ONECUT2, NETO2, ROBO2, DDX31, RAB11FIP5, SMO, CPAP, CFAP69, SLC39A3, CIROZ, PHLDB3, FUT8, SDE2, TNS3, STX1B, SLC9A9, TAS2R3, ZFHX2, CEP85L, PLEKHH2, HSPG2, SHROOM2, NEUROD1, GABRA2, ESRRG, SALL4, RAD51C, SMG5, PHF3, TRIP4, MMRN1, MUC5B, ADGRV1, SYCP2L, FREM1, LRP6, SYCP2, ST13, ELAVL2, MRC2, FLT1, ASCC3, ANXA10, NELL2, SIGLEC6, IL10RA, MSL1, USP13, PKP1, PCNX3, NIPBL, TULP3, COA7, MSH4, ADAMTS16, ZIC1, SRMS, FCRL5, KRI1, NCAN, ITFG2, CTU2, OR1L1, ERG, SALL3, YES1, PCDHA10, PIP4P2, LRP1B, ERCC5, HAND2, IGFBP3, PCNX4, LDB2, USHBP1, USP11, PCDHA2, DLGAP2, KDM5C, CPA2, CES5A, MRGPRX4, ANXA7, ABL1, DNHD1, GZF1, POM121L2, ARSG, BSCL2, KCNH2, POTEA, MASP1, ALDOB, EGR2, FAM193B, SDK1, SPNS1, SAA2-SAA4, OR2B11, CATSPERB, CDH10, OR3A2, TNFRSF10C, TCTN2, MYO5B, PABPC1, ZNF768, MAGEC3, GRXCR1, QSOX2, FAM135B, PRTN3, ZPLD1, LFNG, TG, PARVG, SGCD, GNL2, RNF38, RNF43, SELP, ROCK1, NLRP13, KRT74, PIWIL1, INTS4, SLC12A3, CDIP1, JUP, DOT1L, RUBCN, PRKD1, JAKMIP1, USP50, ZSCAN5B, IL4R, CABIN1, CACNA1C, ELMOD2, CLPB, APOH, FXYD6, ARHGAP30, ADGRL4, NLGN1, P4HB, RPGRIP1, UNC5D, MYH2, AKAP6, CSMD3, SLC5A2, BNIPL, KLRF2, LRRC4B, FZD6, GAN, ADAMTSL1, RIGI, DNAJC5G, C12orf56, RECQL4, FCRL4, HGF, CAMK1G, XPOT, DDX59, FTCD, CNTNAP2, RB1CC1, SLC6A15, MIA3, SLC6A18, RASGRF2, AZU1, NCAM2, OR10A3, ENKUR, PI15, PTCHD4, ZNF415, PIGN, OR4C16, RTTN, MTMR4, COL12A1, PRX, SHISA3, LHX2, C1QTNF7, TRPA1, MAGEC1, TRPM5, COX6A2, APBB1IP, TMEM145, SCUBE2
Column: aging-12-103500-s006..xlsx-Sheet1-Unnamed_7
Caption: 103 splice site, 108 frameshift, and 16 non-frameshift indels in 2,217 genes (Figure 1B) (**Supplementary Table 1**)

Genes (152): LRFN5, APBB1IP, PTEN, OR2M2, OR5I1, FBXL7, DSCAML1, KCNJ3, PDE1C, TMEM132D, FRMPD2, TP53, ZNF831, NDST4, ABCB1, OR2G6, TRPM6, RIMS2, KIAA1549L, SORCS3, GABRG1, UNC5D, ABCC8, ADCY2, SLC14A2, CACNA1C, CPED1, OR5D18, OR5D14, GRM5, ADAMTS12, ZNF536, PASD1, ZNF804B, MYH4, RELN, CFAP54, TENM1, SNTG1, ZIC1, CTNND2, TRHDE, OR4C6, SEZ6L, MYH2, RYR2, ADAMTS20, ITGA8, SLC45A2, ADAMTS5, SPHKAP, PAPPA2, OR5J2, TLR4, REG1B, HCN1, CACNA1E, THSD7B, ZNF804A, COL22A1, GABRA5, GABRA2, CALCR, PCLO, OR4C16, MUC5AC, SI, PDZRN3, CDH10, OR4A16, OR4C15, ADGRL4, ADGRL3, NAV3, OR10AG1, CASR, CDKN2A, ZNF521, PTCHD4, MDGA2, PREX1, SATB2, ZFHX4, LRRC7, SPTA1, SGIP1, NALCN, FLRT2, NF1, CPS1, OR4P4, MROH2B, CDH18, OR8J3, CSMD3, GARIN3, MORC1, PCK1, MKRN3, CTNNA2, ADAMTS16, SLC26A7, MYH7, RYR1, TRPC4, LCT, NCAM2, LRP1B, OR5T1, ZFPM2, COL3A1, OR14A16, THSD7A, MMP16, NEXMIF, OR2AK2, CHRNA4, HECW1, OR8K1, DOCK4, KLHL1, SLITRK3, OR56A3, MUC3A, BRINP3, CFAP61, DACH1, NLGN4X, KEAP1, OR11L1, CDH12, GPC5, TENM4, TENM2, MYH1, KRAS, POM121L12, F9, COL19A1, CNTNAP2, SALL1, NOVA1, FAM135B, UNC79, LRRC4C, PXDNL, OR2B11, KCND2, TNR, ARHGAP35, OR2T11, CNGB3
Column: aging-12-103500-s001..xls-supplement_table1-Unnamed_1
Caption: rates (P < 0.05, Fisher’s test) in NSCLC patients than in the normal controls (**Supplementary Table 2**)

Paper: PMC7377869
